Source: Rummagene, which extracts columns of genes from supplementary tables. Genes are given as human symbols even where the study used another organism, and not in the table's order.

Genes (416): SKP2, PSMB1, ARHGEF6, EZR, OR10A7, BRCA1, GPR17, OR1C1, GAB2, C3AR1, GALR3, OR4D1, TAS2R60, SOS1, GNA11, OR8I2, OR4F6, RHOA, CHRM4, ELMO1, OR13C3, OR6N2, OR2L8, MED23, OR6C3, OR4M1, FFAR3, ADCY3, OR7C2, HNRNPR, GRK3, OR4A47, OR1S1, NMU, BUB1, TAS2R39, CCL19, PENK, RGS14, HNRNPA2B1, GRM2, PSME1, GNA15, PTGER1, CXCL11, CCL25, RHOF, OR2K2, PRKCD, CXCR6, MRPL2, NMUR1, OR2B11, MED19, PMF1-BGLAP, BLOC1S6, CUL1, HCAR2, CXCR1, ADRA2A, P2RY10, OR6N1, C5, PAK4, OR5L2, CDK4, PIK3R5, OR2M7, OR2B2, RELA, PMCH, FCGR2A, GAL, OR51G1, CD8A, NUP43, ANAPC10, SMARCD3, P2RY14, NTSR1, HTR1E, PPY, NMUR2, MED9, S1PR3, DNAJB1, PNOC, POLR2K, HSPB1, NCOR2, CCL28, POLR3A, PTGDR2, PIK3CG, OR2AT4, ADCY4, ADCY1, TAS2R43, OR7G1, OR5H6, CXCR3, CXCL5, IL12A, SF3B3, OR10G4, NPY2R, OR4X1, OR1L3, EPOR, CENPL, OR10W1, BLOC1S1, CXCL16, OR5J2, OR10H4, CDK2, MYD88, EDNRA, YES1, LPAR2, OR5M11, OR6C70, HRH4, OR4Q3, SAA1, MTNR1B, OR2G3, OR51A4, RANGAP1, OR4F21, MED13, FPR3, OR4P4, EDN2, OR51G2, EGR1, B9D2, OR52N5, HSPA6, OR5H1, CCAR1, OSM, OR8B3, H2BC13, OR51D1, OAS2, OR6K6, OR1D2, MAPRE1, CDKN1A, GRM4, OXER1, DRD2, TAS2R40, ADCY9, S1PR2, OR7G2, AHCTF1, NGFR, OR5M3, OPRL1, CXCR4, MED11, OR10G2, OR9Q1, PTEN, PLAUR, OR2T12, OR6X1, TLR9, NCBP1, OR6C75, IQGAP1, CCL2, OR4B1, ADCY5, CXCL10, DRD3, OR2F2, DEDD2, HLA-DRB5, MED8, OR4C15, NMS, HSPA8, ITGAX, C3, RGS10, PAK2, NPY, OR2D3, HMOX1, P2RY13, TACR2, OR52I2, CTNNA1, ITK, OR1L6, TAS2R41, HDAC3, OR52N4, NPY5R, H4C11, HNRNPL, PAPOLA, HNRNPF, OR5A1, OR7A17, OR5B21, IRF8, CDK1, OR10A2, MTOR, OR2A25, BRCA2, ESPL1, CX3CR1, OR6C76, SERPINH1, VAV2, VCAM1, CCR7, CXCL3, CDK19, EIF4EBP1, CSF2RA, OR2D2, HSPH1, AVP, CCR3, OR52B2, CCR2, CCR8, OR14A16, ADCY6, KLHL12, AGT, RPA2, CXCL12, OR10A3, OR2A12, IL11, AP1S1, MCHR2, JAK2, GNGT1, OR56A1, OR52L1, CXCL1, IL10, SRC, ARAP3, TNF, OR2T27, AP1S2, ITGAM, OR3A2, H3-4, CEBPA, OR10G3, IL3RA, ATM, APP, OR1J1, GNAL, CXCL2, OR1M1, FGR, OR4C6, GCH1, LPAR3, TLR4, CDH1, CCL27, OR10J5, SSTR4, FOXO1, CXCL13, NUP133, ITGB2, SF3A3, OR1L1, GNG2, OR4L1, OR4K14, CLASP2, CXCL8, OR3A3, S1PR1, OR10K1, OR4D2, POLR2I, RGS18, OR1F1, OR2L3, DECR1, PRPF4, GNRH2, PSMD6, ACTA1, CCR9, CCL20, OR52K2, MRPL18, TAS2R5, RAP1A, OR52E8, NPB, RGS19, HNRNPUL1, FPR2, S1PR4, SST, PSMB5, C5AR1, TRIO, LEP, CSF3R, OR11H6, PTGS2, MAPK11, OR4D10, PSMD14, SNRNP40, EGR2, NFX1, OR6C74, GRM8, MED18, CENPE, BLOC1S3, ANXA1, OR1K1, CXCR2, HLA-DRB1, CD40LG, ACKR3, ICAM1, PROK1, FFAR2, CDC42, CD40, POLR2L, CXCL9, OR9Q2, OR51A7, OR4D9, P2RY6, IL6, OR6K2, CXCL6, STAT5A, CD36, LPAR1, ADRA2C, PSMA1, FOXO3, NCOA1, OR56B1, ITGAV, MED16, SYK, KLF4, NME3, MED26, PTGFR, OR52R1, ADCY7, OR5D18, SNRPA1, HEBP1, OR52A1, HRH1, OR2A2, ARHGEF7, POLR3B, OR10H5, RXFP4, DRD4, LPAR6, OR52E2, OR5A2, OR2Y1, RAC2, OR5AU1, OR51V1, OR2A5, VAV3, GPER1, GALR2, GNAI1, S1PR5, AP1B1, POLR2C, PSMD7, LPAR5, CCKBR, RGS1, QRFP, HCAR3, JAK3, OR52B6, ADCY8, YBX1, HTR1B, CSTF2, CCR1, NPW, OR52J3, OR2G2, PAFAH1B1, GNAQ, OR10H1, IL1B, UPF3B, TAS2R16
Column: 13073_2019_657_MOESM2_ESM.xlsx-disease_modules-Crohn_disease; 13073_2019_657_MOESM2_ESM.xlsx-UC_CD_randomized_elastic_net-Unnamed_8

Genes (360): NGF, NMS, OR1F1, OR6C3, OR2G3, CCL27, WNT16, TAS2R16, DRD3, OR10A3, LPAR2, MYB, WNT6, CXCL8, APP, OR10S1, FPR3, PNOC, RXFP4, CXCR4, OR2M3, S1PR5, OR4K17, OR52A1, OR5W2, OR56A1, OR5J2, OR52B2, IBTK, STAT5B, S1PR4, TAS2R5, OR2T1, PMCH, OR52K2, OR10H2, OR52J3, F3, PARD6A, GRM4, CD72, PDE3A, RGS18, CCL2, OR51T1, OR2G2, OR11H6, TIAM1, PENK, OR56B1, LPAR5, SOCS3, ADRA2A, OR9Q2, CXCL11, OR56A4, OR5B21, NPW, IL6, OR9Q1, C3, C3AR1, OR10G3, CCR8, CASR, NMUR1, ADCY5, OR6Y1, SYK, NMU, HTR1B, OR5M1, OR2M7, TCF7, SOS1, OR5M11, C5AR1, S1PR1, NMUR2, CCL28, GNG2, OR4M1, LPAR1, CXCL13, OR6C75, CD79B, OR6N2, OR6C76, TNF, OR7A17, OR7D4, NAMPT, OR10K2, OR2T27, OR10H5, OR5D16, OR5D18, BLNK, OR10K1, OR2L3, OR2L8, CNTF, DRD4, HRH4, OPRL1, OR8H2, CSF3R, CXCL2, OR1N2, OR10A4, NFKBIA, OR2AG2, GPR17, NPY5R, WNT10A, HCAR3, SAA1, GNAL, C5, OR2A25, OR5L2, GNAO1, OR1L1, TAS2R40, ADCY3, OR2AT4, CXCR2, ADCY7, CXCL5, IL11, CXCL12, OR10G9, CHRM4, OR52R1, OR5H1, OR4B1, HCAR2, OR4C15, CCR3, OR1J1, IL4R, OR4X1, OR10G4, CAMK2B, BACE1, OR6C74, OR2D2, OR7G1, PIK3CD, VAV2, OXER1, OR2A7, LEF1, OR6T1, RASGRF1, CXCR1, OR3A2, GRK3, OR5C1, GNB4, OR51V1, OR6K6, OR5M3, OR1J4, PIK3AP1, CAMK2G, RASGRF2, ANGPT1, OR4F15, IGF1R, LRP6, IL13RA1, OR4A15, NPB, OR1L6, FLT1, CXCR3, OR2A5, POLR2C, RGS1, HDAC4, OR6B3, OR4Q3, CCR1, TAS2R60, CD40, CACNA1A, CCR7, CD19, OR4D10, IL23A, MTNR1B, SSTR4, OR51D1, GALR3, OR10A7, S1PR3, CXCL9, OR52E2, H4C11, IL12B, OR10A2, OR5P3, CACNA1H, NOTCH4, RAF1, LPAR3, OR10J1, SNRNP40, ACKR3, GRM2, CCL25, PLPP3, GPER1, RHOBTB1, OR2A2, OR3A3, OR4K14, OR7C2, CXCL10, ENTPD5, CD80, GALR2, PRKCA, ETS1, OR51A7, PTGDR2, OR2V2, ADRA2C, OR52E8, JAG1, OR4C16, CD79A, OR10H1, OR4D11, CCL19, ENTPD3, OR5A1, ANXA1, P2RY13, PRKAR1A, GNGT1, HRH3, OR52W1, CCR9, ADCY9, OR7A10, OR6M1, CACNA1I, PCBP1, FPR2, CXCL3, OR2T4, HTR1E, OR2K2, PRKAR2B, CCR2, ICAM1, CD22, HEBP1, EGR1, OR6K2, OR8B3, OR4K15, OR10P1, OR2Y1, RGS19, POLR2I, RGS10, OR2T6, AGT, P2RY14, OR2B2, OR4F6, RGS14, OR6N1, OR4F21, NPY, OR2B11, OR2T12, OR1M1, OR51F1, PTGS2, OR7G2, ADAM17, OR2F2, IFNLR1, CCL20, S1PR2, PLCG1, PRKCE, OR1S1, WNT3, OR52N4, DRD2, RHOB, GNAI1, OR4D1, IL1B, OR2D3, OR51G1, OR52D1, CXCR6, CXCL16, YWHAZ, OR13C3, OR10G2, OR6A2, RELA, ADCY4, PRKCI, ARRB2, BLK, SOCS1, OR14A16, CACNB2, SIRPA, CXCL6, ADCY6, OR1L3, PPY, GAL, OR52N2, OR2L5, TAS2R41, GRM8, MCHR2, OR6X1, OR4P4, OR1S2, INS, CSF1R, CXCL1, OR4A47, OR8U1, ADCY1, OR4C6, ENTPD1, OR10W1, OR10A5, OR4D2, SST, BTK, OR52I2, ERBB2, OR52N5, TYROBP, OR2T34, NPY2R, OR52L1, OR5A2, OR51B6, OR5H6, TAS2R39, NOTCH3, OSM, CD83, OR8U3, TAS2R43, OR2A12
Column: 13073_2019_657_MOESM2_ESM.xlsx-disease_modules-Chronic_Lymphocytic_Leukemia

Genes (375): PSMA6, BMI1, SRRM1, FFAR2, MED9, RPL27, CUL3, RPN1, EIF3F, SSR1, RPL26L1, RPS3A, SSR3, HELZ2, GNG2, CBL, SMG6, CDC20, MED10, HLA-C, ORC3, MRPL12, SYK, RPS27A, C5AR1, FOS, AURKB, RPL17, RPL30, BIRC5, MRPS5, POLR2B, RPL10A, AKAP9, GAB2, RPL18A, MED30, IFITM3, MRPS12, ACKR3, NCBP2, CBX7, NTSR2, PSMA1, CDC23, CEBPB, SRSF5, MRTO4, EIF4B, TACR2, ARHGDIA, MRPL2, PPARG, ALDOA, ORC4, SRC, EIF5B, CCND3, RBBP7, FBL, RPS5, SRP9, CDT1, SPCS3, PSMD3, STAT3, RPL18, MRPL24, NACAD, ANAPC5, PSMB10, RPS23, PABPC1, OXER1, P2RY6, P2RY13, SMG5, EFTUD2, EIF5, SEC61B, EIF5A2, GNA15, POLR2C, MED24, TKT, RPL15, RPS10, RPL35A, CASC3, MED8, CPAP, EIF2S2, UBE2C, EIF1AX, HCAR3, RPS11, EIF3D, EP300, JAK2, MAPK11, RPL35, EEF1G, RPL13A, MRPL33, RPSA, OAS1, UBE2D1, RPL13, CXCL8, CNTRL, MX1, CCR2, TPT1, IFI35, XAF1, MRPS18A, ARHGEF6, MRPS15, PHC3, ANAPC10, MAPK8, ETF1, OXT, KLF4, CEP72, MRPL17, ARHGEF11, CCL28, RPS9, SPCS2, EIF2S1, RPL29, RPN2, CXCR2, HDAC3, MED4, IL6, SRP14, MRPS6, CDKN1A, LPAR2, EEF2, RPS24, OAS2, CDK5RAP2, SSR2, NPW, TPR, SPCS1, PRKCA, MCM2, CCR9, UPF3B, RPL10L, KALRN, IFIT2, CCR1, RPS7, RPL10, CEP57, RPS2, MRPS9, CXCR1, RPL11, MRPL11, CXCL1, IL2RB, RPL3, PCGF6, PLEC, CEP290, WNT10B, MED13, PLCG1, ARHGEF7, RPL39, EIF4A2, EIF5A, EFL1, CXCL2, CDC45, FGR, CDC42, LPAR6, SKA2, RSRC1, MRPL13, RPL24, EIF3I, RB1, MX2, NSA2, AURKA, PSMC5, EEF1B2, GFM2, CXCL10, CXCL3, EDN2, MAPK14, RPL7A, RPL6, TUBB4B, RHOG, EIF4A3, MRPL22, MRPL3, TRAM1, PSME4, ABR, GPI, RPA1, RPS17, TUBA1A, RPS27, EIF3K, RGS18, PAK2, RNF2, SGO2, FPR3, ALYREF, MED26, SRP54, EIF3E, CD36, LDHB, C3AR1, CXCL11, CDK8, CXCL16, MRPS2, E2F1, SNRPD2, RPL41, HRH1, NUP85, MRPS7, CENPI, RPL7L1, CXCR6, IRF2, STAT5B, DRD2, CLSPN, RPL22, UBA52, YES1, CCNB2, YWHAE, RPL31, RPL5, UBB, EIF3G, TUFM, SRP68, SMG7, ISG20, CEBPA, NCBP1, CSNK1D, RAC3, CHRM4, SMG1, NTSR1, HSPA8, SRSF4, SMG8, RHOBTB1, CXCL9, PCNA, NUP43, ANAPC4, HLA-A, NPB, FPR2, NMUR2, PLK1, TAC3, RPS14, NACA, POLR1B, SEC61A1, CHD9, RPL27A, PMCH, RPL39L, PPARA, NHP2, GNRH1, ISG15, RPL26, JAK3, RPL12, RPS8, NUP153, IFI6, EIF4A1, RPL9, EIF3J, MED23, GPR65, AJUBA, RHOB, EIF4G1, MIS12, UPF1, EGR2, SDCCAG8, POLR1C, LCK, IFITM2, RPS18, NACA2, NUP54, NMS, RPL8, S1PR3, MRPL4, EIF3B, C3, RHOA, SEC11A, MRPL16, PSMB4, PSMB6, IRF7, CDCA8, FFAR3, TIAM1, NDC80, ESPL1, HAUS2, RPLP0, STAT2, NEK2, ADAR, GPER1, MAGOH, GPR132, MRPL1, CEP70, CEP135, EGR1, RPS16, SSTR4, IRF9, CDK1, PTTG1, RPS13, OAS3, MED31, MCM4, OFD1, FYN, ORC5, SFI1, UBC, TALDO1, S1PR1, MRPS14, SEC61G, EEF1D, RPS21, SRPRB, RPL22L1, SRPRA, MRPS10, UPF3A, CCNA2, RPL19, CCP110, SMARCD3, RPL34, CHEK1
Column: 13073_2019_657_MOESM2_ESM.xlsx-disease_modules-Influenza

Genes (358): OR6N1, OR10H4, OR52L1, OR2AG1, ARHGEF11, OR4D2, OR2A7, TKT, OR3A2, OR9Q2, OR6C76, OR6T1, OR5A2, OR5A1, OR10H1, OR2K2, NOTCH3, OR14I1, OR2AT4, OR52D1, OR2L5, ANAPC5, RPL41, OR2G6, G6PD, GMNN, PPP1R12A, OR6A2, PKM, OR10G3, OR5F1, OR1L3, OR2A25, OR10A4, SEC61B, OR6Y1, OR2AG2, OR5P3, OR10A5, SPCS2, MCHR2, TPP2, OR1L6, OR56B1, OR2T27, OR51D1, OR2V2, OR10A3, OR5M3, OR4D6, OR7G1, OR5M1, PTTG1, PSMD5, OR11H6, OR2T2, OR5H2, OR52I2, PSMD10, OR2F2, OR52W1, GCG, CFD, OR4X1, ALDOA, OR10K2, OR1M1, OR52N4, OR2A12, OR4K14, IL2RB, ESPL1, MRPL1, OR52E8, PSMD7, OR52J3, OR6C65, OR2L8, CD8A, OR1F1, SEC61G, SSR1, OR51I2, OR8B8, PABPC1, CDK1, SKP2, OR51F1, OR51T1, PSMB6, OR8H2, ACTN1, CDC16, OR4C6, APP, OR1J4, ATP5MG, OR4D1, NDUFB7, OR2M3, GNAL, PSMA2, OR10H2, RPN1, PSMD4, TAS2R40, AURKA, OR51G2, OR6K2, POLR2K, PSMA7, OR2L3, TNKS, OR5J2, FANCL, OR10A6, OR6X1, OR52N2, MRPS9, NPY, E2F3, OR6B1, ANAPC7, PSMB10, GALR3, OR4L1, S1PR1, PSMA8, OR8U1, TYK2, ADRA1A, PSMD14, UQCRC1, OR52B2, OR4A15, OR2D2, OR8B3, DVL1, CDT1, KDR, MAML3, YAP1, OR4D9, OR4C15, OR2M7, DVL3, OR2Y1, LMNB1, CCND1, GPR4, OR10J1, ACTN2, PSMA5, OR2T6, OR51A7, OR5AU1, OR5B21, PFKL, OR1N2, UQCRB, OR4K17, ENTPD3, OR5M11, OR3A3, RNF146, CDC20, OR4B1, P2RY14, NPEPPS, OR2D3, NDUFB9, OR10G8, YWHAB, OR2T12, OR4C3, OR5L2, OR7A17, CXCR4, OR52E2, BUB1B, OR2AK2, PSMD3, SEC61A1, OR2A5, OR2C3, PSMB4, OAZ2, OR52N5, MRPL16, EIF4G1, OR51G1, OR13H1, OR5H6, OR7G2, OR4Q3, ANAPC1, ORC1, UBE2D1, OR52R1, OR2L2, HK3, RGS18, ARRB2, OR51B6, UBC, PSMC4, OR10J5, OR5D16, PSME3, OR7G3, OR4F15, F13A1, PSMB7, UBA52, COX6A1, OR1K1, PSMD1, CUL1, GNA11, OR10G9, OR56A4, UTS2R, OR1C1, KLHL12, OR1L8, AMPD2, PSME1, OR10G4, OR5W2, PSMD2, COXFA4, OR6C3, OR4D10, ASF1A, OR6M1, ATP5ME, FFAR3, OR2B2, RPS21, OR5H1, SF3B5, OR14A16, OR5M10, PSMC5, TNKS2, PSMA1, RPS27A, UBE2I, OR5C1, NOTCH1, OR8I2, OR10W1, OR4F21, GNAQ, OR1J1, OR4P4, BTRC, OR10S1, ANAPC4, GNB2, CDC25A, TFDP2, PLK1, ODC1, OR10P1, PRKACA, GNGT1, UCHL5, PSMD13, OR2G2, MPND, OR4M1, OR2A2, PSMD6, STAT1, OR10K1, OR1S1, OR6B3, OR1D2, PSMA3, OR6C70, AURKB, OR52K2, PSMD11, OR52B6, AXIN2, OR4C16, RAP1A, OR10A2, OR2G3, OAZ3, OR4K15, TSC2, OR2T5, SNAI1, OR10A7, KLHL8, CCR9, AKT2, OR2T1, HSPA8, OR1L1, PSMA6, PSME4, PSMB5, GNG2, OR10G2, OR2B11, OR4C46, OR5K3, CDC26, ANAPC2, OR10H5, OR2T34, ANAPC10, RBBP7, OR6N2, OR5AP2, PSMB1, RAC3, OR7D4, PSMC2, OR1S2, MMP1, CDC23, SRP14, OR52A1, OR6K6, UBB, OR2T4, OR8U3, OR56A1, OR51V1, CDK2, RPS2, PSMF1, OR4A47, OR13C3, KALRN, CHRM4, PAK2, OR5D18, PSMD9, BLMH, GMPR2, OR7C2, OR9Q1, OR4F6, OR51A4, OR6C74, OR7A10, RHOB, SMURF1, OR1A1, UBN1, OR4D11, GRK3, CD3D
Column: 13073_2019_657_MOESM2_ESM.xlsx-disease_modules-Psoriasis

Genes (391): OR2G3, PSMB7, HNRNPM, MRPS18A, STRN4, SNRPG, OR5J2, RPL5, OR6T1, OR2A12, NFYB, RPS16, TGFB1, PRPF4, PSMA8, CARM1, BLOC1S3, E2F3, FLT1, RPN1, OR4P4, RPL13A, POLR2J, OR10A2, OR5A2, STAT5B, OR2M7, OR2T27, CDK9, RPL11, OR10A7, GTF2F1, OR51V1, MED14, PRPF8, OR9Q1, PIK3CA, SDHA, CLASP1, MED6, TUBG1, PRPF6, POLR2C, OR52A1, DCTN3, OR2D2, CPSF7, POLR2K, HSP90AA1, RPL30, RPL17, YWHAZ, TCP1, SRPRA, GTF2F2, OR2M3, OR14I1, SNRNP40, OR7G1, MRPL11, PSMD7, SF3A2, FARS2, EDN1, OR52E8, OR6X1, GNAQ, SF3B5, NDUFB7, OR9Q2, OR2L8, OR2K2, CFL1, RRAGC, NDUFA8, OR8B3, NDUFA12, DDX23, BLOC1S1, TRPC6, SRP68, SUZ12, GNRH1, HPS4, NDUFA7, JUN, SRSF4, PSMA7, RUNX1, OR5H6, TUBG2, PTPN11, NDUFS2, OR1L6, RPS2, OR2T12, BMAL1, OR52J3, OR1F1, OR2B2, PHF5A, RPL8, OR52N5, NDUFAB1, ERCC4, NDUFS8, CUL3, TNFRSF1A, CDC16, OR10G4, CCAR1, SF3B6, CDK1, SRSF2, CSTF3, EDNRA, NGF, BLOC1S4, HPS6, ARHGAP1, NDUFB11, SMARCB1, YBX1, ATF2, OR4B1, HNRNPA2B1, OR1N2, AKT1S1, POLR2I, OR10H1, OR2A25, HADHA, OR2G2, PAPOLA, OR5M11, IL7R, SPCS3, TP53, OR5H1, OR7A17, OR51D1, SF3A3, PGF, PKM, OR10H5, ANAPC4, OR5B21, HNRNPUL1, OR4X1, RPL26, YWHAE, NFKB1, PSMD5, OR10J5, GNGT1, OR13C3, DHX9, OR2A5, SRRM1, NUDT21, MMP14, PSME3, OR2AT4, HPS5, RPL27, SDC1, POLR1B, OR6N1, PSMB11, UBB, MTOR, RPL10A, OR3A3, ACOX1, CRBN, CDH1, HNRNPR, OR11H6, NCOR1, CDC26, OR10A3, OR6C76, OR10G8, IARS1, OR8U1, RPS5, SKP2, UBE2D1, UBE2V1, PSMD2, EIF4EBP1, PSMA3, OR52L1, POLR2F, OR6B3, RPL7L1, MED13, PWP2, RPL35, OR4C6, PSMD13, CAPN6, SOCS1, CRTC2, MAP3K1, SMARCD1, SRSF6, SRP9, EXOSC7, SMARCA2, ANAPC1, SUV39H1, XPA, OR6K6, GADD45A, OR6M1, DHX15, OR2Y1, SF3A1, PSMC4, PTBP1, OR4M1, CD2BP2, UQCRC1, STX5, UQCR10, PRKACA, RHOA, CCT2, RRAGD, PSMB6, GTF2H3, SNRPB, ALYREF, PSMD10, OR8I2, RPS14, ITPA, DNMT1, DDB2, CCT4, OR10G3, PSME1, EED, OR10P1, ATP5F1D, NCBP1, DNAJC8, PSMB4, PSMF1, SNRNP200, FKBP1A, SMG1, NDUFS1, SRSF7, OR6C74, AKT1, EP300, POTEF, OR3A2, STAT3, OR6K2, CHD9, COX6B1, SUGP1, POLR2L, CAV1, SNW1, RPLP0, POLR2B, PSMA6, NDUFB10, CDC40, OR4F6, OR2A2, PLCG1, OR52N4, HDAC3, RPS27A, PSMD4, ANAPC10, TNNI3, OR2D3, OR4D10, OR10H4, GNAL, HNRNPL, TRIP10, TRAM1, PSMB5, RPL9, NDUFS4, DHX38, OR6N2, HELZ2, NUP54, OR2L3, UBA52, DMD, SRSF5, OR52E2, RPL3, EXOSC3, MAPK11, OR13D1, RHOF, ATF1, OR5M3, EFTUD2, OR1D2, HNRNPF, OR7C2, SF3B3, OR52I2, MRPS6, RPSA, SNRPD2, OR4A47, ACVR1, OR4D2, NME2, MRPS9, OR51G1, ECT2, MAP2K4, CDKN1A, GTF2E1, KLHL22, SMARCD2, PSMA5, OR4C15, ACVR2A, OR2B11, OR52B2, OR14A16, OR10W1, OR7G2, NCBP2, RELA, OR4F21, CEP164, SFN, MOB4, OR52K2, GRK3, PSMC5, OR5C1, UBE2D2, PLD2, OR5AU1, OR4L1, OR10K1, EXOSC9, NDUFA11, PSMB10, PSMB1, MRPL20, ANAPC5, GNA11, OR1L1, YWHAG, CPSF3, STAT2, ARRB2, SNRPA1, POLR2G, OR4D1, RPTOR, OR4K14, CCKBR, PSMD9, SOCS3, RAC3, FUS, UBE2E1, OR51A7, OR1M1, HNRNPK, SF3B2, OR5L2, UBC, SNAI2, MED12, OR1J1, CDC23, SNRPA, OR56A1, MAGOH, ANAPC2, RBM5, SMAD7
Column: 13073_2019_657_MOESM2_ESM.xlsx-disease_modules-Seasonal_allergic_rhinitis

Genes (470): HDAC3, SHC1, UCHL5, POLR2I, FASN, AKT1, SFN, PLD3, PSMB6, DNAJC8, MYSM1, GSTM4, CFL1, SKI, STAT5A, NAT10, PRKCB, SMC3, ESRRA, PRKAR2B, JAK2, MAPK14, SF3B5, NR2F1, TP73, CDK2, ESR1, SNRPA1, KIF11, TNFRSF1A, PSMB5, PSME1, ADCY6, JUN, HIF1A, ECPAS, FBL, POLR2J, YEATS4, ASF1A, SKA2, RPTOR, CDC40, INCENP, NFX1, SMARCB1, HSP90AA1, OR6X1, SNRPG, IRF2, TCEA1, PAPOLA, MTA1, EP400, POLR2G, OR6Y1, SRSF5, ANAPC2, ADCY9, HNRNPF, RBM5, PCGF6, PSMA7, TPP2, PSMA5, RAF1, BRCA1, DHX9, CSTF2, GNGT2, SRSF2, CRKL, RHOF, ERBB2, H3-4, RPS27, ATP1B3, OR4P4, PLCB2, UBE2E1, RPS6KB1, POLR2L, NUP37, TAOK1, SYNE2, PARP1, EXOC2, MYB, ERCC5, ALYREF, U2AF1, CDC23, GALNT10, ODC1, PAK2, TUBGCP6, AXIN1, PDE6D, AURKA, CEBPZ, OR4X1, RHOA, NCOR1, STAT3, CDKN1B, ACTA2, PRPF4, CDC26, CTNNB1, BCL2L1, PLK1, PSMD7, SNRPA, RPL22L1, CSTF3, NOP58, ATF6, OR2A2, ANAPC4, ENTPD6, TSR1, PRKCQ, CEBPB, SRSF7, BLMH, NRAS, ADCY7, CBL, FKBP1A, AXIN2, RPS2, MAPK3, PSMD1, STXBP2, CXCL8, MAP3K1, CHRM4, OR52L1, CSK, AAAS, PIK3CG, GNG13, IGF1R, POLR2C, ASF1B, ABL2, WDR75, HSP90AB1, OR51G1, PCBP1, NUP214, HRAS, KAT2A, SF3B6, CCL25, MSH3, CCND1, GTF2F2, PSMB1, IL2RG, SRRM1, RELA, GAB1, IL6, SNRNP200, PUM3, PRPF6, POLE2, YWHAZ, GNB4, ANAPC7, ARL3, UTP23, POLDIP3, GNB2, SMURF1, PIK3CB, DRD4, OR6N2, GNG2, OR5M3, RBM19, PSMA3, NSUN6, CLASP1, RPL13A, GALNT2, PSMA6, ANAPC5, RSL1D1, CDC14A, PRKACB, PSMD10, ARHGEF11, ILK, NOTCH1, BMS1, ADRM1, CRTC2, MAPK8, HNRNPK, RPL3, OR4F21, FGD3, RAB11B, GRB2, RPL35A, VAMP2, PSMA1, PSMD11, STAG2, GNG10, MRPS2, SDAD1, CDC16, NCBP2, PTPN6, PIK3R5, GAB2, OAZ2, CCAR1, PLEC, EIF3B, SRSF4, OR4C46, NOTCH3, OR51V1, MTOR, CDK4, HNRNPUL1, SF3A2, PSMC5, NOP2, MCM7, SPCS3, IRF4, APC, KAT2B, RAD23B, PES1, CENPE, NCBP1, FOS, RPL31, CD79B, NOC2L, EXOC6B, ATP1A1, CBLC, PTGS2, OR2T34, IL4R, PRKCA, DDX56, GNL3, PSMB4, NOP56, UBE2C, SEC61A1, CD2BP2, SNRNP40, SNRPD2, ANAPC1, KIF20B, PSMD6, MRPL2, NT5C2, HNRNPR, LAMTOR4, TACR2, RAB7A, RPS11, RRP12, UBE2D1, NBN, PLCB1, PSMB11, NFKB1, HDAC1, PSMF1, PARD6A, DHX37, HEATR1, MAGOH, OR7G3, RRAGC, FUS, PTEN, ESPL1, MYH9, OGG1, UBB, DDX23, PRKACA, OR1J1, NPB, RPA1, HNRNPA2B1, POLR2B, GGT7, PSMD14, MTA2, MAPK9, SRSF9, YBX1, OR10G8, GPR17, CCL19, PSME4, PSMD2, RPL39L, RPL6, GNGT1, YWHAQ, AKT2, RACGAP1, SF3A3, DYNC1H1, GSS, PYM1, RBM34, POLR2K, GTF2F1, FOXO1, RPL7A, RPL19, RANBP2, UBC, ADRA2A, PIK3CD, CD40LG, GNAO1, SF3B2, ARF6, SRSF6, TXNDC12, EFTUD2, LAMTOR1, PSMD4, RPS14, SUN2, UBE2I, TRAM1, PHF5A, EIF4G1, SRC, XAF1, BUD31, TSC2, MAD1L1, NMU, HSPA2, CREB1, NUP43, PSME3, ATP1A2, LPAR5, TSC1, PCNA, TAF1L, RPL15, CASP3, OR51F1, GNG3, SNRPB, MAPRE1, SF3B3, CCNB1, HUWE1, YWHAG, DDX31, NFATC2, PSMB10, PAFAH1B1, ANP32A, YWHAE, PDCD11, PSMC4, FPR2, RPL26, CENPH, SMAD4, CXCR1, SF3A1, PXN, AURKB, ANAPC10, YWHAH, CDKN1A, MYBBP1A, PRPF8, FTSJ3, MSH2, SETD2, UBA52, CRK, DHX38, PRKDC, GNG7, SKP2, PSMD9, CPSF3, ATF4, PSMC2, HNRNPM, SMG1, RBMX, NOP14, SUPT16H, BUB1B, BRCC3, WWP2, RAD21, SEC61B, HSPB1, ISG20, RPS27A, HNRNPL, SMG6, PTPN11, HSPA8, ASAP1, AR, RHOT2, BIRC5, YWHAB, APRT, MTNR1B, LPIN1, POLR2E, PSMD13, PIK3CA, SUN1, CDC20, PRKCZ, RPN1, SIN3A, GSTM5, TRH, PSMA8, EIF5B, CPSF7, TP53, RPL11, PTBP1, MDM4, PTTG1, XPO1, PSMD3, CDK1, ARID1A, RPL17, PSMB7, PENK, PABPC1, RPS8, DLG1, RPL18A, CKAP5, CPAP, MCL1, NUDT21, PRKAG1, RPL5, PPP3R1, PSMD5, KNTC1, LAMTOR2, SUGP1, POLR2F
Column: 13073_2019_657_MOESM2_ESM.xlsx-disease_modules-Type_I_diabetes_mellitus

Genes (724): ZWINT, SDC4, RIPK2, ADM, NCF4, IL21, MSH2, CHMP4B, SERPING1, BCL3, CYC1, MCM2, GPR65, CD40LG, ACACB, TIMP1, MAPKAPK3, NOTCH1, RAPGEF1, OSM, MCM4, LGALS3, MAPK11, EBI3, GDI2, TP53, CCR9, IRF4, IL10, CTH, MITF, ANAPC4, STAT5A, KIF18A, PPM1D, TYK2, GMNN, IL12A, CSF2RB, CXCL3, RPS27, RANGAP1, CTSD, GNAI1, ABCA1, ENO3, CEBPA, C5AR1, CXCL10, NTN1, ACTC1, UBE2C, PHC3, NOX5, WDR1, CDC25A, MAPK3, NFKBIA, RAC3, HIF1A, NMUR1, ORC6, CDK2, PLA2G10, YWHAQ, CORO1A, MUCL1, CALR, APP, MTNR1B, PRDX1, FTH1, YES1, CENPM, EPN1, CDCA8, PRKX, ATP6V1B2, PSMD6, FLT3, SPDL1, FOS, CORO1B, BMS1, FCGR3A, CDK1, PRKAG1, THPO, CREB3L4, NCF1, KIF20A, RAD21, CYB5R3, IL2RA, PSMD11, RB1, PPY, MED24, KIF2C, PPP1CA, MED19, SERPINA1, ACTBL2, PIM2, CBX7, NME2, CLPB, LCP1, NMI, PGAM2, DOCK1, CCNA2, IFNA7, AKT3, RGS14, ACTRT2, DRD4, ARHGAP33, C3, TOP2B, ATP6V1F, C3AR1, ITGB2, POU5F1, PSEN2, GNB2, ZW10, ATP6V0D1, TFRC, PSMC2, ALDOA, LPCAT2, GNRH1, GPR17, FCGR2A, SGO1, GADD45G, CKS2, CEBPB, RUVBL1, TRIO, FH, CXCL16, ESPL1, NUP37, STAT2, ATP6V0B, HLA-A, CCL27, IL9R, PTGDR2, PSMD4, TTC28, VPS37C, CDCA5, NCF2, NUP85, INCENP, ATF3, RPS27A, B3GNT2, NMUR2, SOCS3, PSMB7, P2RY13, SEC13, LDHA, HBD, PNOC, UBA1, STAT1, ATP6V0C, PRKAG2, IL15, YWHAB, CDC42, CLSPN, ATP6V1A, MAPK9, PCNA, OAS3, PSMB5, PSMD5, PSMB6, HLA-DRB1, PSMA6, CCN2, S1PR1, SRGAP3, SGO2, STAT3, MDH2, PSMB10, SKP2, OGT, PLCG1, NLRP3, UBE2D2, CD83, GADD45B, KLF4, GADD45A, TICAM1, SKA2, KNL1, IL22, IRF7, CENPH, MPND, PSMD7, AURKB, SLC3A2, KLF10, ACTG1, ITGAX, PTPN13, PSMA3, RPS6KA4, E2F2, POLE2, GNGT2, MAD1L1, CDK17, LPAR5, ANAPC5, SOD2, CLU, UBASH3B, RELB, OAS2, SOCS2, PSMC5, KALRN, TIAM1, CFL1, GRM2, MAPK8IP3, CENPQ, CDC45, GPER1, HGS, CHMP2A, ISG20, ATM, S1PR3, NDC80, CASP1, FBXO5, GNG2, TOP2A, TUBA1A, SGK1, CDC26, JAK3, CENPE, NOS3, DTL, ORC1, NRAS, CDK9, RHOU, TLR1, CUL1, PLK2, AVP, PTGS1, TAGAP, ANAPC2, VAMP2, LRP1, CFD, PPARD, FGR, ENTPD1, PKN1, SMAD7, MYD88, FOSL1, FOXP3, PSMD13, SOCS5, PLA2G4A, PARP9, SKA1, CHRM4, SMARCD3, PRKACB, P2RY14, DEPDC7, NPB, CCNB1, UBE2L6, BLVRB, C5, GAB2, DOK2, G6PD, MAP3K5, DRD2, HBA2, NOXA1, BTK, PSMD14, NPY2R, ENO2, NAMPT, HSF2, PSME3, PIK3R3, GNA15, ANXA1, EGR2, ACKR3, PLK1, HGF, GNG10, PTGS2, ACVR2B, HRH4, SOS1, FAM13B, PSMA2, TLR4, CCNB2, CENPO, BLVRA, DLGAP5, RNASEL, PSMA8, RGS2, NR1H3, PLB1, OXER1, RGS1, H3-4, GRK2, ATF2, IL2RG, BRAF, PLD1, ATG3, MED26, CXCL11, EIF4EBP1, LMNB1, ADAR, CDC16, FCER1G, FPR3, TALDO1, MED13, IRF9, PSMA1, TYROBP, B9D2, CSF1R, SDHB, LGR6, AURKA, PRKAR2B, CD69, OAS1, NBN, PRKCD, FANCM, IL6, CXCL2, AKAP10, AHCY, YWHAH, DPYSL2, CCL28, HSPA6, KIF11, PDS5A, PKM, RET, NDEL1, CDT1, RNF2, PSMB8, ARHGDIA, IFIT2, IP6K2, EZH2, CREB1, MAPK14, CBS, NR1H2, PDE4B, FFAR3, LRRK2, POLI, POTEF, IFI6, TLR8, LDHAL6A, CALML6, ADCY9, E2F1, FFAR2, CSF2RA, TRIP10, GALR3, NPW, SRGN, AP1S2, IRAK3, CBL, HCAR3, TKT, CDKN1A, ERCC5, PSMA5, CXCR1, RAD52, ACVR2A, CCR1, NLRC4, DCTN3, MUC15, RHOA, CXCL8, BATF, SOCS1, CCL20, HBB, PDGFB, CANX, PGD, NPM1, SRC, VDAC1, PSMB4, UBC, SNRPB, CDC23, LEP, ZYX, BUB1B, PRKAR1A, NMU, CTNNA1, IRF2, ABI3, EP300, MAP3K11, CENPI, MTR, ARAP1, CCR8, MCM6, CLASP1, FURIN, MOGS, GANAB, PSMC4, PAFAH1B1, HSP90AB1, CKAP5, S1PR2, GRB2, PAK2, UBE2D1, TXN, FGD4, IFNGR1, FKBP1A, PTPN11, TAS2R43, CSF3R, EGR3, MED6, RANBP2, PLAUR, POMP, PPP1CC, CTSS, CLASP2, SH3BP2, ABI2, PSMD2, EEF2K, IL13RA1, PSMD9, ADRA2A, MAPRE1, ANAPC7, SPTBN1, CXCR2, MDK, PSMD10, ICAM1, HCAR2, HP, S1PR4, PSMA7, H2AC20, HLA-DRB5, LPAR6, IFITM3, CD68, PARD6A, EIF4A3, IGF1R, UBB, IRF8, F3, XPO1, CDK4, IRAK1, CXCR3, SIRT1, XPA, AXIN2, NFKB1, TCF3, FAS, PENK, HMOX1, ADRA2C, SPRY2, NUDC, TPP2, ISG15, XAF1, ARHGAP25, CCND1, ALOX5, OAZ3, CCL25, PRMT5, ATP5F1B, TKTL2, NPEPPS, AP1B1, PSMB1, PSME4, GRK3, TNF, EZH1, CXCL1, CXCR4, TRPV1, TFDP1, MUC17, S100A9, RHOG, CXCL13, ATP6V1E1, MAP2K3, IRF1, KNTC1, ADCY7, LPAR2, LIN37, LCK, SMG1, IL15RA, OPRL1, PROKR2, VASP, FPR2, GALR2, PMF1-BGLAP, GPR132, JAK1, CCR7, RPN1, KLHL21, PTCH1, ENO1, RGS19, DRD3, NUP43, PSMD1, IL1B, ADCY4, MAF, RXFP4, ANAPC10, HTR1E, SLC2A3, ITGB3BP, TGFB1, YARS1, PTGER4, EGR1, HEBP1, DTX3L, PRKCA, EXO1, CD40, CXCR6, GBP1, TLR7, MEF2C, KIF23, PSMF1, FYN, MEF2D, PTPN23, APLP2, HSPG2, PEMT, LPAR1, HRAS, ESRRA, AKT1, CTLA4, IFI30, FGD3, PLD3, PFN1, MX2, RGS18, TAS2R40, HLA-C, EIF4A1, CENPF, RAF1, CTSF, KIF4A, ARHGAP9, SYK, CCR3, RGS4, PIM1, UBE2E1, CD36, STAG2, PSMD3, FBP1, CYBA, IFNGR2, TSPO, ACO2, PSME1, HDAC5, AGPAT2, JAK2, GPC2, VPS36, DUSP1, PTTG1, FCGR2B, TOMM20, SUZ12, OS9, CDKN1B, BUB1, NMS, SPI1, GNB4, SMAD4, SPARC, ANAPC1, AHCTF1, SMC3, PTGER2, ARHGDIB, BSG, STAT5B, SFTPD, TTK, HSP90AA1, RRAS, ADCY1, CXCL9, GRAP2, PIK3CA, JUN, BCL2L1, JMJD7-PLA2G4B, OXGR1, NOD2, F13A1, PPIA, AHR, HERC5, CXCL12, PGAM1, ARL3, PMCH, CCR2, PRKACA, OAZ2, ELP2, IL18, CREB5, BIRC5, S1PR5, RAC2, UBA52, CACNA1A, TYMS, LY96, HLA-B, GSN, TAS2R60, HK3, IDH1, MX1, PPARG, NUF2, MAPK8, CDC20, SPC25, CENPA, CD14, MED20, IFI35, MDM4, NUP160, LPAR3, HRH1, HCLS1, IFITM2, ADAM15, CYBB, RELA, PBK, CREBBP, SNCA
Column: 13073_2019_657_MOESM2_ESM.xlsx-disease_modules-Acute_tonsillitis

Paper: PMC6664760 (part 2 of 3)
